Paper: PMC12654811
Source: Rummagene, which extracts columns of genes from supplementary tables. Genes are given as human symbols even where the study used another organism, and not in the table's order.

Column: medicina-61-01914.nxml-Table_1-Driver_of_BCCPathogenesis
Genes (5): MYCN, PTCH1, SMO, SUFU, TERT
